Paper: PMC5617224
Source: Rummagene, which extracts columns of genes from supplementary tables. Genes are given as human symbols even where the study used another organism, and not in the table's order.

Column: pgen.1007005.s019.xlsx-Supplemental_Table_S12-Supplemental_Table_S12_Biomarkers_and_SNPs_used_for_calculating_genetic_scores_GS_for_the_causal_inference_and_the_Mendelian_Randomization_MR
Caption: (GS), representing the increase (or decrease) in biomarker levels, were calculated for each individual (**S12 Table**)  Biomarkers and SNPs used in the Mendelian Randomization (MR).(XLSX)  Click here for additional data file
Genes (18): RETN, CCL4, CXCL10, CXCL5, AGRP, MIA, MMP12, IL17RB, MMP10, CCL24, MMP7, MICA, IL6R, IL2RA, MPO, CHI3L1, CXCL6, CD40

Column: pgen.1007005.s011.xlsx-Supplemental_Table_S4-Supplemental_Table_S4_GWAS_regions_with_significant_hits
Caption: SNP was located within one megabase from the gene that encodes the respective protein (**S4 Table**)  GWAS regions with significant hits.(XLSX)  Click here for additional data file
Genes (26): MIA, CCL19, TNFSF10, PECAM1, IL17RB, CD40, CXCL5, MICA, IKBKG, MMP12, MMP7, TNFSF8, CXCL10, AGRP, RETN, CCL24, SELE, MPO, IL2RA, TEK, CHI3L1, CXCL6, CCL4, IL6R, MMP10, CCL2

Column: pgen.1007005.s011.xlsx-Supplemental_Table_S4-Unnamed_1
Caption: SNP was located within one megabase from the gene that encodes the respective protein (**S4 Table**)  GWAS regions with significant hits.(XLSX)  Click here for additional data file
Genes (39): TNFSF10, MIA, MMP1, KDR, IL33R, THBD, RETN, CCL24, SELE, CD40, CCL19, TEK, AGRP, CXCL5, IL6R, CHI3L1, IL17RB, CXCL10, CCL2, MICA, IL2RA, TNFSF8, KITLG, IL12B, PECAM1, MMP10, KLK11, MMP12, MPO, CCL4, CXCL6, IKBKG, LGALS3, FLT3LG, EPCAM, HSPB1, MMP7, CSTB, HAVCR1

Column: pgen.1007005.s011.xlsx-Supplemental_Table_S4-Unnamed_7
Caption: SNP was located within one megabase from the gene that encodes the respective protein (**S4 Table**)  GWAS regions with significant hits.(XLSX)  Click here for additional data file
Genes (11): HLA-B, CCL4, ABO, ST3GAL4, RETN, FLT3, EPCAM, LGALS3, SPATA13, RNF138, MPO

Column: pgen.1007005.s008.xlsx-Supplemental_Table_S1-Supplemental_Table_S1_Summary_of_the_analyzed_biomarkers
Caption: abundance of 144 established or potential protein biomarkers for inflammation, cancer and cardiovascular disease (**S1 Table**)  Summary of the analyzed biomarkers.(XLSX)  Click here for additional data file
Genes (102): TGFA, IFNG, PDGFB, CXCL5, IL27, IL18, TNFRSF1B, FOLR1, IL6R, TNFRSF10B, EGF, MPO, S100A12, SELPLG, CSF1, CD40, MMP7, TNF, IL2RA, CXCL9, RNASE3, IL2, RETN, CXCL1, EGFR, SRC, CXCL11, CCL20, SELE, IL7, CD69, SPON1, VEGFD, FAS, KLK6, CCL3, TRRAP, MYD88, CXCL13, NGF, EPO, CCL24, PRSS8, MMP12, CD40LG, TNFSF8, CXCL6, TPO, BSG, NPPB, IL6, CA9, IKBKG, AGRP, KLK11, TEK, ESM1, CCL4, WFDC2, PLAUR, PAPPA, XPNPEP2, SIRT2, CHI3L1, MICA, TNFSF10, BTC, TF, TNFSF11, PECAM1, TNFRSF4, REG4, CXCL10, CCL21, KITLG, MIA, MMP10, CX3CL1, CASP3, IL4, CXCL16, TNFSF14, TNFSF13B, FABP4, AR, LEP, CCL19, PRL, REN, CTSL, MMP3, TNFRSF1A, CCL2, GAL, PTX3, ITGB1BP2, IL17RB, HGF, IL1RN, MB, GDF15, EREG

Column: pgen.1007005.s008.xlsx-Supplemental_Table_S1-Unnamed_3
Genes (142): MB, DKK1, IL27, MPO, TEK, MMP12, HSPB1, HAVCR1, PDGFB, CXCL10, EGFR, ERBB4, EGF, REN, IKBKG, CSTB, CTSD, REG4, TNFSF13B, CD40, PRL, IL17RB, FOLR1, TGFB1, FGF23, TNFSF11, OLR1, TNFRSF11B, XPNPEP2, CXCL1, IL7, TNFRSF4, CXCL6, TNFSF10, PAPPA, CCL19, MMP3, CA9, EPCAM, SELPLG, IFNG, FABP4, CSF1, ESM1, MIA, MMP10, CCL20, CHI3L1, EREG, KLK11, IL4, IL33R, GDF15, TNFRSF1A, WFDC2, FLT3LG, CD40LG, TNF, MICA, RETN, IL16, MUC16, AGRP, HBEGF, TNFRSF1B, LGALS3, THPO, PECAM1, AREG, TNFSF8, PGF, F3, CXCL13, NPPB, IL6R, CCL24, CXCL8, CCL4, ERBB3, SPON1, CXCL16, ERBB2, CASP3, KLK3, CCL2, SRC, FST, GAL, IL18, MYD88, ESR1, BSG, PLAT, IL6, KLK6, SIRT2, CCL3, CXCL11, ACP5, HGF, VEGFA, LEP, F2R, MMP1, FASLG, CXCL9, PTX3, KDR, VEGFD, PRSS8, TNFRSF10B, ADM, RNASE3, FAS, ITGB1BP2, NGF, SELE, MET, KITLG, BTC, CXCL5, CEACAM5, S100A12, CASP8, IL2, THBD, CTSL, MMP7, TGFA, IL1R1, AGER, GH1, PLAUR, CCL21, CX3CL1, TNFSF14, EPO, CD69, CSF2RB, IL12B, IL2RA, MDK

Column: pgen.1007005.s020.xlsx-Supplemental_Table_S13-Unnamed_3
Caption: were associated with DNA methylation at multiple loci in the genome (S7 Fig and **S13 Table**)  EWAS significant findings for genetically determined biomarker levels.(XLSX)  Click here for additional data file
Genes (17): AGRP, CCL24, MIA, CXCL6, CHI3L1, IL17RB, MICA, MPO, IL2RA, IL6R, CD40, CCL4, MMP7, RETN, CXCL5, CXCL10, MMP12

Column: pgen.1007005.s020.xlsx-Supplemental_Table_S13-Unnamed_7
Genes (254): CYP2F1, UNC13A, TBC1D3F, THBD, HEATR6, EGLN2, ART3, HLA-E, DLGAP2, HM13, KAZN, PPFIA4, TRIM26, CHIT1, FLII, MAD1L1, MSI2, ADAR, DYNC2H1, ZC3H12C, MMP10, DIP2C, HLA-DPB1, TANGO6, LOXL3, MYOM2, ASXL1, PPFIA3, MYOG, KLB, CHLSN, BANF2, MICB, SLC51A, PXMP4, SLC12A5, TBC1D3B, MOB1B, AAMDC, FRG2C, LMF1, PIWIL2, ACTMAP, MPIG6B, RRP1, MATN4, CDK14, P2RX5, ZP3, HOPX, OTUD7B, CABLES1, LY6G6C, LY6G5C, DDAH2, CCNJL, MICA, BPIFB2, HLA-DQB1, MSH5, SFTA2, ZBTB47, PTPRN2, NDFIP1, GPR37, UBLCP1, IL17RB, SLC7A5, HFE, RBPJL, MAGI2, ARRB2, SPDYE8, LTA, POTEE, PRRC2A, SNRPA, CCL3L1, SPINK1, C2CD2L, NECAB3, ADRA1B, BTC, ZDHHC14, DDX39B, AIF1, DDR1, CYB561, TBC1D3H, OR12D3, TWIST1, NCAM1, MDH2, GIPR, ABCC1, CYRIA, OR12D2, H4C4, IL33R, HLA-DQA2, KIAA1217, BTNL2, CYP21A2, YWHAG, SPTB, M1AP, SYNDIG1, HLA-B, SKA2, FLOT1, TBC1D3G, ACSS1, LY6G6D, CDSN, IER3, LIMK2, ARHGAP42, MUCL3, ADGRL3, TUBAL3, CACNA1S, SPTBN4, HOXA3, FBLN5, PBX2, NDUFA3, HLA-DRB5, ZFP57, RIC3, C4A, PPP2R2B, HLA-C, CUL5, OSCAR, DOCK6, NFATC1, CYFIP2, FHOD3, ABHD16A, HAVCR1, HLA-G, GPANK1, UBAC1, MYBPH, DOK1, LPO, FKRP, CHDH, MIA, CCL26, ROPN1B, VARS2, HRC, CXCL5, RPS6KA2, DTX2, HLA-DPA1, ITPKC, IGF1R, EPX, HSPA1B, SEPTIN4, RPL7L1, MOG, RIN2, ARSI, C4B, HSPB1, GABBR1, HLA-DRB1, TCF19, PDXK, ZKSCAN8, TBPL2, CSTB, LSM2, SLC36A3, TMEM154, UPK3B, RYR1, TNXB, LRRC3, COX4I2, CXCL10, CD93, TCOF1, SAPCD1, POM121C, USP17L2, RNF39, CHI3L1, VWA7, ZNF358, CCL3, SSC4D, NFKBIL1, GZMM, ZDHHC19, HSPA1L, KDM3B, PF4, ZNF234, SMYD3, HLA-DMB, CD40, UBD, CIAO3, HLA-DQA1, CEP135, TC2N, FMN2, KCNS1, ID1, HLA-A, SELENOK, C4B_2, TFAM, UNC50, FBRSL1, AMTN, HOXA4, TFPT, LGR6, MPO, MMP9, CUEDC1, SLC9A4, SUN5, GTF2H4, HLA-DQB2, ZFPM1, GATB, HCAR2, ASCL5, TRPM4, ABT1, ZNF121, CCNG1, PSORS1C1, ADAMTS3, TMEM175, TSBP1, SLC26A2, ASPSCR1, TRIM37, TBP, HLA-F, IL6R, MMP13, CCL3L3, POTEF, IL32, NDRG4, LTBP4

Column: pgen.1007005.s015.xlsx-Supplemental_Table_S8-Unnamed_1
Caption: effects (see the Method section) although only one met the threshold for genome-wide significance (**S8 Table**)  Results from the tests of independent effects of CpG-sites in the same chromosomal region (within two megabases from each other)(XLSX)  Click here for additional data file
Genes (11): CXCL13, MIA, MICA, CXCL11, ESM1, RETN, CXCL9, CCL19, IL18, RNASE3, GDF15

Column: pgen.1007005.s016.xlsx-Supplemental_Table_S9-Supplemental_Table_S9_Biomarkers_with_significant_EWAS_and_GWAS_hits
Caption: and GWAS signals in the overlapping regions were independent, the SNPs for each biomarker (**S9 Table**)  Biomarkers with significant EWAS and GWAS hits.(XLSX)  Click here for additional data file
Genes (12): RETN, IL6R, TNFSF10, IL17RB, CHI3L1, CCL24, MIA, CCL19, CCL4, IKBKG, MMP12, MICA
